Paper: PMC9410834
Source: Rummagene, which extracts columns of genes from supplementary tables. Genes are given as human symbols even where the study used another organism, and not in the table's order.

Column: OMCL2022-3982613.nxml--Gene_product
Caption: kit. The primers for target genes and a housekeeping gene (β-actin) are listed in **Table 1**  Sequences of oligonucleotide primers used for the mRNA levels analysis of endoplasmic reticulum-resident selenoproteins by real-time PCRDirectionbβ-actinRSELENOSSELENOFSELENONSELENOKSELENOMSELENOT
Genes (6): SELENOK SELENOT SELENON SELENOM SELENOS SELENOF
